Paper: PMC13753511
Source: Rummagene, which extracts columns of genes from supplementary tables. Genes are given as human symbols even where the study used another organism, and not in the table's order.

Column: ci6c01321_si_001.pdf-7-Assigned_Kinase
Genes (14): ABL1, ALK, BRAF, EGFR, ERBB2, FLT3, JAK2, KDR, KIT, MAP2K1, MAP2K2, MET, RET, ROS1
